Paper: PMC9297641 (part 16 of 92)
Source: Rummagene, which extracts columns of genes from supplementary tables. Genes are given as human symbols even where the study used another organism, and not in the table's order.

Column: 12920_2022_1306_MOESM3_ESM.xlsx-GO_gene_sets_used_in_the_GSEA-Unnamed_51
Caption: Additional file 3. GO and KEGG gene sets used in the GSEA
Genes (2183): MTX3, CC2D1A, TOR1A, PTGER1, CLN3, CTBP2, CYP26B1, NLN, PEX3, TSEN2, GRB2, CAV1, CLEC4G, NDUFB11, FASLG, CTCF, SERPINE2, EPHB2, HOMER2, JUN, PITX1, HMOX1, CCL5, DYNC1I2, SSTR2, SLC24A4, KPNA5, USP8, ALOX5AP, RTN4RL1, PSME4, UPF3B, IREB2, VPS13C, CTSD, SIX5, NPHP1, P2RX1, ZMIZ2, DNASE2B, EPC2, ARHGEF12, MYH11, DKC1, CSRP2, C1GALT1C1, ERCC8, ATP6V0A2, HPN, GLUL, DEAF1, F7, SREBF1, SIRT2, ASB3, MORC2, RGS4, DNAJC5, RAB1A, PDE4B, TTC19, MRAS, CDC25A, MYC, CAMTA1, SRI, MRPL23, GDF5, OPN1MW, CD4, ITK, MEIS1, ASXL1, CARD8, SLC36A1, EEF2, MPZ, PPM1D, FAS, PXN, NDUFA8, MAN2B1, NONO, UBE2A, PRKCA, MAPK7, PSAT1, ZSWIM6, PNPLA8, NODAL, CHCHD4, TMEM38A, DCTN1, GTF2H1, RPS15A, KCNJ10, RC3H1, ISG20, FLII, SLC25A1, AOC2, NUDT1, ISL1, CLK3, DAXX, ZFP36L1, ANK1, BMP7, MRPL2, MCF2, IL31RA, TFPI, ITGA7, DISC1, CSNK2A1, CASQ1, MLH3, WNT7B, FBXO38, LAMA3, FADS1, NOSIP, SPATA7, GOLGA4, SPTBN4, MRPS7, MMP26, MAP2, HMGB1, COL6A3, PIK3CD, NIT2, KIF5A, CYP4F12, RPS24, UBE2N, ATF3, VPS13B, CPT1A, DUSP6, TXNL4A, RAD51C, ACTA2, BAZ1A, NDUFB8, KIF20A, P2RX3, SCN5A, PER2, CRKL, IL2RG, TERT, NOX4, TGFBR2, GOLPH3, ANGPT1, SDHB, ALMS1, FAM89B, LYN, LCP1, PUM1, TMEM107, RSPO2, CBL, CUL3, DNM2, MDM2, EPB41L4B, JUP, CDKN1C, TRH, TF, CSPP1, TAF1B, GUCA2A, EFNA5, SIRT1, OR5B21, FANCB, NR1H2, CAMK2B, SLC6A20, GATAD2B, DEDD2, DBI, STK11, F8, GHRL, CD248, AP3B2, GABARAP, KYNU, CHMP4A, IGF1, MAK, PEX19, ZNF675, LMNB2, CCM2, CLCN7, FXN, AFP, APOA1, FADD, AQP1, MIB1, SLC22A13, CA9, YTHDF2, CSK, PHOX2B, DDX19A, P2RX2, THG1L, RDH11, GBP1, NHERF1, GLUD1, TBX22, USP21, NPLOC4, RAP2C, EME1, CUL7, SLC44A5, ATP12A, FOXE3, SURF1, TLR4, KCNJ2, DBN1, GSN, AP3D1, APCS, COX7B, RPGR, MAG, TRMU, STX16, KNTC1, DDB2, PRKCD, PSMA5, JAM2, PURA, FGF20, KIF1B, P2RX7, EXO1, ILF2, HRH1, RYR1, CTNNB1, BSCL2, TTL, NDUFS3, XK, SDHD, LDLRAP1, ZNF148, LAMB2, TMF1, FBXW8, CDKN1B, METAP1, SPATA2, RET, HMGCR, GSTP1, CACNG4, DBNL, TGM1, PFKFB4, CRLF1, LIMK1, ABHD4, SFRP1, ADRB2, PLCB1, ATRX, TMEM106B, SLC30A8, TIMM13, PLA2G12B, VPS37A, TFAP2A, LRIG2, TBC1D14, TFDP1, NPHP3, MDM4, VAPA, RELN, SETBP1, EMD, HRAS, POMT2, HAAO, GFM2, IFT172, SUPT5H, LYST, STOML2, LCN12, TGFB3, EPS8L1, PIGC, ALDH9A1, PAFAH2, MRPL20, BMPR1A, COL5A1, MAP3K11, SUCNR1, COL9A1, PITPNM1, FZD2, IFT38, SOCS5, PLCB3, SMOC1, ALKBH1, NUP93, CNOT3, RPS27A, TLR3, CCDC22, CDK5RAP1, PKD2, STXBP2, SNRPN, RERE, PLA2G2D, LRRC15, WDR43, SLC35B3, CST3, C9orf78, LACRT, TRAF1, SMN2, CTSH, CASP2, FOXRED2, WNT6, SNCA, THBS4, ERRFI1, PDHA1, POMZP3, RHAG, GFI1B, OTX1, NFAM1, NSD1, CCDC8, COL11A1, NDUFV3, CYP2W1, GUCA1B, FKBP1B, CHST7, HLA-G, MAP3K1, ALG14, TICAM1, SH3TC2, TSPYL1, FOXP3, PDCD5, RPGRIP1, MYO1C, MAP1B, PSEN1, CD320, LEF1, THAP1, RNF43, ABCC1, SLC30A1, MYO5B, ARHGEF10, MFN2, SLC9A1, STMN2, NOG, CNTNAP2, MTMR2, GLI1, COL18A1, PLA2G6, ZBTB20, ROBO3, RHBDD3, ICAM1, SPAG9, LEPR, STT3B, RAD23A, CASK, GTF2I, CYP2R1, ITGB1BP1, HP1BP3, SUOX, DCX, NDUFS8, RNF6, THOC2, RPS26, CCL8, CD83, ANK3, RAD21, CDC42, KCNS1, GP1BB, GATA4, THRA, SMCHD1, FTO, GPD1L, LCK, SCP2, MAN1B1, BLK, PREX1, SLC4A4, FIBP, AHI1, COL4A1, RIOK3, RNF152, EPHA4, MED12, GH2, PHOSPHO1, NAP1L4, CYCS, RND1, WAC, HDAC4, GAN, GNB1, HS3ST1, NOTUM, CIB1, AP4E1, CNNM4, NRBF2, HSD3B7, MYCN, CHD1, SMAD2, INS, VIP, METTL2A, SIPA1L2, EXTL3, ALG3, ATP1A3, TPCN2, ATP1A1, DPM1, PPP3CC, CXCL1, PLCH2, CHUK, TBX15, KRTAP12-1, TFF3, AP1S1, RPLP2, SMAD6, F12, IFT140, MYO5A, SMARCE1, TARDBP, GGA3, SPRED1, NKX6-3, PRKAB2, CDK5RAP3, ATF7IP, HLA-E, EPB41, TLX2, ANXA1, GMPS, PAFAH1B2, TYRO3, TP53, GCH1, ABHD5, PTPRC, PTPRJ, PRMT6, FANCC, AKT1, IKBKB, MRPL33, TRMT5, TGFBR1, MSH2, HERC2, SMAD3, POLG2, REPS1, PSMD1, BLM, C19orf12, VILL, COBL, AGA, HIF1A, ACVR2A, TBX3, SNX5, SLC25A12, SFXN4, UQCRC1, RAB3GAP1, DDOST, TRIOBP, CTNNA1, NOTCH2, SLC16A9, ALOX5, SLC5A2, CAV3, CLDN6, G6PC1, MYH10, NFKB2, HSPD1, EDN2, FBLN5, XPNPEP2, LGALS3, LSM6, SPO11, BAG3, KCND3, EIF2S2, HADHA, ADRA2C, ACP5, PLK1, NCBP2, GRN, TCP11, CCNB1, OPRD1, MAPK10, LAMB3, JMJD1C, EYA4, AMPH, LETM2, DSP, PHLDA2, PYCARD, MYADM, TNPO1, ATP8B2, FRAS1, IL6R, GFM1, WRN, LARP1, LRFN3, FBXL5, OR5T3, PSMB5, PSMD10, GSTM2, ABCA1, VHL, TRPS1, LAMP2, EXT1, TMEM79, RAC1, BUB3, SLC2A8, OXSR1, DPP4, BLOC1S3, MAP2K4, PIK3CA, COX5A, TREX1, SLC22A1, FKBP1A, SLC25A11, ACTR8, ARRB2, TMEM37, LAMP1, LRP5, FLNA, ANAPC11, TMED9, CDK4, PKHD1, IFNA4, HNF4A, DUSP26, GOT2, DOCK8, SKI, MUSK, HNMT, MYBPC3, PDLIM1, CLDN1, ANAPC7, PHGDH, HTR2C, NANOS2, PRKCE, LPL, OPA3, DSC2, TMEM108, SYT9, VPS11, RPS28, MAP3K7, PTPRS, FBXO21, OPRM1, MAST2, HOXB7, AKT2, DDX3Y, POLG, USP9Y, CSF2RA, CAMSAP1, WASL, POLA1, SYNE1, DUSP3, PSRC1, ERCC6, PRPS1L1, IL4, SLC25A24, NFKB1, HLA-DRB3, FGF2, CAMK2D, MAP4K2, U2AF2, GALNT8, RBL2, RTN4, TCOF1, MCTP1, NUP37, TRPV3, DHX29, NUDCD3, IRGM, TBX21, DCUN1D3, DDR1, SOX4, CIITA, AP2A2, EIF2B2, GPI, TRIM24, ZDHHC23, NFKBIZ, BRCA1, UBQLN2, ATP6AP1, NEK1, ADA, NTRK1, NANOS1, KRTAP26-1, COL1A1, FBXO5, RAF1, DLG3, ELL3, DNASE1, NUP188, ZDHHC14, FZD9, TRPV4, TTF1, CTDSPL2, CD1D, LFNG, IGLL1, KY, KLRD1, CRYBB2, TGFB1, CD55, PROS1, FBXO33, AJAP1, PPP1R10, DGKQ, RUFY3, DNAJA1, LYZL6, ABLIM3, PTPN23, ZMPSTE24, PARP1, GNAL, NCK1, SIRT6, KIAA0586, ETF1, EXOSC9, PDZK1, TNFSF12, LMO3, SPN, ACACA, B4GALT6, KCNAB1, SLC3A1, CHM, HCRT, CSF1R, PAX8, PPP3R1, HPX, VEGFA, KCNK3, ACHE, USH2A, TRAM2, PPP1R15B, EEF1A1, PPP3CA, PRKRA, BCL2L12, PEX13, MAN2A1, RPL10, P2RY6, FZD10, BBS2, ERCC2, HLA-A, AZIN1, RPL15, DYNC1LI1, LCMT1, SOS2, NUP98, LGMN, PEX1, FAP, PALS1, AIFM1, POLR1E, SH2D1A, DNMBP, BRF1, IL12RB1, PEX11G, FOXE1, VDR, CACNG5, PSMD4, ACVR1, CHMP1B, FGFRL1, CNOT1, CD86, GAD1, BBS7, ALG12, LIPT1, NUP85, GLYCTK, ESR1, FXYD3, TP53INP2, TTC8, IFIT1, MASP1, ONECUT1, PAWR, TYMS, IL12A, POLR3K, EIF4EBP2, ABCD4, TEK, NKAP, MOSPD2, MTR, VRK3, NME2, ELN, LMX1B, TSEN34, XRCC2, DAG1, BBS9, MUC20, NDUFS1, SOX18, PGK1, TSG101, SEC61A1, FBF1, LCOR, PTPN22, NSFL1C, APOBEC3G, VAC14, RPL36A, PLB1, PIGH, ZC3H12A, ISYNA1, FBXO6, RAB21, KCNK18, NBL1, ANGPT2, HDAC2, RAB8A, SLC40A1, SAR1B, SPIRE1, JPH2, EMP2, PACS2, ATP13A2, PIK3C3, SMPD3, MYO1A, RBPJ, MKKS, ACTB, MEN1, SLAMF8, ROPN1B, PCCB, ZNF41, ZBTB17, SERPINA4, GUCA1C, MAPDA, SH3PXD2A, SLC8A3, ACACB, RPS19, SLC25A13, CENPE, SH3PXD2B, PRKAG2, NEK10, ENG, ADH6, ARX, BTF3, UMOD, BAP1, NMD3, ADORA2B, HBG2, CD47, NOTCH4, ADORA1, RFC5, CHST3, WNT1, KCNN3, MC1R, ZDHHC13, EIF4B, PIN1, HLA-DQB1, PPIB, ALOX15, KCNQ1, TRAPPC4, REST, ANGPTL6, GRIPAP1, LMNA, BID, HSPA1L, TBC1D10A, CORO1C, PEX26, CREB1, SMAD7, CFLAR, SASH1, DCTN5, TRPM4, MUC6, LIMS2, HSPG2, CASP5, GRIN2A, MAPK3, MUC15, ITGB3, CD177, ABCA2, FGF13, FBXW11, MRPS18B, FLI1, PLD2, EXT2, CYP2J2, DGCR8, CD40LG, OR4S1, WFS1, SLC12A2, MORN2, RREB1, CNP, ITGA2, MCFD2, DGAT1, EPHB1, AGER, TRIM6, OSBP, PICK1, PDE4D, ATP6V1E2, DENND1A, GNAS, SMARCC2, DNAH17, PRM3, KCND1, LRP6, CCL2, PSMD7, MGST3, XRCC5, KIF7, NDUFV2, HMBS, MYO1G, PYCR2, PRICKLE1, DICER1, F11R, CD46, ATCAY, PRPF19, ITGB1, TFR2, F11, FANCA, ST3GAL1, SLC6A1, F2RL3, GHSR, ABTB2, DYRK2, TBC1D24, EEF1A2, PTK6, FBXL3, DOCK11, LRPPRC, MMRN1, CALU, NEU1, GOPC, RFC2, GLP1R, GNE, SERP1, TRIO, ATP6V1C1, KHSRP, ARF1, RAD51, PPM1B, RNF38, CHST6, NTHL1, AMMECR1, SH2B1, HGF, POMGNT1, VWF, TOR1AIP2, CLOCK, MLYCD, HLA-DOA, ESRRB, CYB5A, LYPLAL1, PLS1, NCF2, PCMT1, FANCE, SON, ANKRD11, SNX14, TNNT1, PRKAA1, CTSL, TNKS2, HAVCR2, GPS2, NSUN2, NPC1, ARL5B, CHMP2A, STAT2, CCL25, CLCF1, ADRA2B, WDR37, PEPD, PDGFB, ACAD9, BMP1, OBSL1, CREBBP, EPHX2, STXBP1, CIC, IGF2BP2, TPK1, FAH, TINF2, SMARCA5, TUBB8, PIF1, CSPG4, ALS2, DNAJB14, SYT11, CD36, PDK2, HSP90AA1, UBE3B, GNG4, AIRE, MYOCD, HAX1, CARD11, EPB41L1, PELI1, PKP1, RPL14, BECN1, MBTPS2, TESK1, AP3B1, DDX6, PARP14, SCO1, SCN4B, SMG1, RXRB, INPP5E, DNM1L, STAC3, KLF5, RB1, MUTYH, APP, HPRT1, VCP, ATP1B2, ATP7A, LHX1, ZC3H14, C1QB, ARF6, PSMC5, NGRN, GNAT2, SOD1, ARSB, NDUFS5, DNAH8, PPARG, ALDH18A1, GATA3, DPEP1, FKRP, NLRP3, MDK, SQSTM1, GUCY2D, ALOX12, GNG3, SLC31A1, MYO7A, TTN, TDP1, PTAFR, SLC22A11, MTHFD1L, ABCC2, KIT, IL21, SLAMF6, PSMC3, ZWINT, KCNG2, ANKRA2, BST2, DMD, MYL2, RAN, BGLAP, RIGI, PKD1, TRPM6, RPL35, PDK3, LBR, RECQL5, EPS8, KIF5C, AGXT, IDH2, NEB, STAT6, NUBP1, IQSEC2, CBS, APH1A, RPL7L1, ATAD2, SYNJ2BP, MEF2C, PTEN, SOS1, SPTBN1, TERF2IP, HORMAD1, EPN2, TMEM67, NOTCH1, IL18, RUNX1, MYH7, GJB1, EGFR, NUCB1, IRF1, GCG, IL1R1, TBCE, NUMA1, ENPP1, MAPK9, ATP2B4, BLTP1, GUSB, CSNK1D, OVOL2, SCNN1B, KRAS, IL2RA, RARA, BAD, DRC2, CAMK1, AGTR2, PALM, TPM3, TUBB, NF2, PPHLN1, TNFRSF1A, FOXC1, PTK2B, KDR, ACSBG2, GPC6, TMOD4, DLX1, FGA, CCR7, GDF9, HPS1, ACADS, ERBB2, FERD3L, ACSS2, ABCC3, PPP3CB, SMN1, DNAJB2, SLC18A2, ASL, SIX4, FBXO4, CLCNKB, IRF7, DSG1, FANCM, ZNF366, CYLD, JMY, MSH6, RP1L1, TCF20, LDLR, RPL26, SDHC, HSPA8, ALG9, BTG2, TACSTD2, GATA1, PHPT1, SLC8A1, BAZ1B, MYOT, MAN2B2, KIF11, SPTBN2, EPB42, RPL3, KCNN2, PRPS1, UNG, NUP153, HBA2, ACE2, GAS6, TAF5L, CDC73, LPA, RHOA, SIRT3, KCNE3, MARK2, S100A8, HIRA, SQLE, SF3A2, AKAP13, GPAA1, CD81, AK5, CSNK2A2, SP1, IL10, LCN1, BACE1, SLC8A2, KIF5B, FABP5, WNT7A, PAK1, HOXD13, NANOS3, BCL3, CTSG, TBK1, GCM2, CLTCL1, CREBL2, GLI3, SEH1L, GRM4, SFPQ, LDB1, SLC9A9, CLDN3, SLIT2, IMPG2, ECEL1, CHD7, GAS1, FCHSD2, ENTPD7, HINT1, IGFBP2, GSK3B, IK, CDKN2C, INSC, FUS, UBA52, PMM2, PRTN3, ILK, DHODH, LMAN2L, HECW2, RAB18, MYO1E, GPSM2, SRY, SDHA, ACOX1, CPSF1, ACIN1, PICALM, GPX4, REEP3, SNAPC2, RFWD3, RNF40, HBG1, FGF9, EEFSEC, NTN1, PCYOX1, CD40, PLEKHG4, FGL1, CCND1, THOP1, ATP11C, OTUD6B, SLC25A23, MYB, SPTBN5, IDUA, PECAM1, DCHS1, XYLT2, BUB1B, XBP1, PLP1, RPL32, KCNB1, PROK2, RELA, THBS1, CPT1C, MDFIC, RGS2, PML, PCSK1N, IRF2BP1, PSMD13, TACC1, PIGN, MYLK, COL6A2, POLR3B, OTUB2, ALAD, BMP2, DDX3X, RPS6KA6, CSNK1G2, PI16, C14orf39, ID2, LIPA, BAK1, GTF2E2, WDR73, WT1, DNAJB13, DLL1, EIF2AK2, STAT3, STAG2, ARMC8, IDH3A, ALKBH5, GLDC, AIF1, NPR1, UGCG, RFPL1, PPP1R2, ABCD3, RAB23, SH3GLB1, CACYBP, GLRA1, NSUN6, JAG1, HBZ, CTBS, IRS2, CALD1, NUDT19, DDX1, TRAF3, SART1, MAP4, VAMP2, HCN4, NPHS2, SMC3, PPP1R3E, SERPINB6, PKIA, LRP1, HSD11B2, EPB41L5, LRRK2, SWAP70, HOXC6, KCNA1, ATF4, ADD1, LDHC, TBXA2R, SLC4A1, PPM1F, CHMP5, MEFV, NOC2L, ANG, ENTPD4, PIP, KLF11, COQ2, NEDD4L, CYP19A1, NOS1, SMAD1, UBE2V2, PNKP, TRAF3IP2, CDCA5, BCR, PSMD5, RPS14, IRX3, DYNC1LI2, ARHGEF19, NRCAM, CHODL, PLOD3, CPT2, ELOVL7, DERA, ARHGAP4, MATR3, GPC3, GPR21, RECK, BBS4, SMARCA4, SHH, PGLYRP1, POLE, SENP2, MRAP, HSD17B4, PORCN, KLRC4, IGF2R, NUCKS1, SLC45A1, NTNG1, NDST2, DKK1, SGCZ, CFAP418, RAP2B, PDGFRB, GTF2IRD1, GNMT, POLR2D, PMPCA, HOXB9, GML, PAX2, DLAT, DNAL1, MEP1B, SRF, TIAM2, ARL3, COG8, RPL29, TIA1, XYLT1, SMG6, SLC39A6, SELE, CEP164, FOXF2, ZNF580, IFNAR2, SEMA3E, EDNRB, MCM7, CHD2, EFNA1, DRC9, NR1D1, NCOA6, CYP2U1, PBX1, PHLDB1, INSR, YY1, NUP155, NRIP1, UFM1, SMYD3, RNF11, NTSR1, PLCG2, MCEMP1, HDAC3, DMPK, PTS, BRSK2, GALNT11, MITF, TNF, EZH2, VPS37D, MAPKBP1, STX8, QDPR, DGKA, C1QBP, EFNB1, SLC16A3, GLB1, IRAK4, CX3CR1, RPL34, PRKACA, ZBTB16, ELMOD2, CACNA2D4, ADAM17, REXO2, SYNPO2, GFPT1, ASH2L, RCHY1, CLASP1, ATR, STRAP, KCNH8, MRPL48, SHOC2, FRZB, PDK1, GALNT1, PPP1R9A, IDH1, GRAP2, RNF13, GSTO1, PPP2R5E, OTUD3, TBP, PDGFRA, LY86, MCHR2, PRKAG1, PMVK, ABCC9, FAT4, SNX4, CEP70, PHF14, PXK, CFL2, ATXN3, GALC, TGFBR3, HSPA1A, RIMS4, DAPK1, NAGS, LMOD1, FAM111A, WDFY1, MYLIP, DLD, KLF10, GOLPH3L, MID1, NLRP1, C4A, BAX, PTN, CNIH3, SRD5A1, PANK2, CDKL3, ANKRD17, NCBP1, ZFPM1, RAP1GDS1, SYNJ1, DNHD1, ASH1L, FBN1, IQGAP3, SLC2A5, RCC2, ERCC1, NDN, SPTA1, NARS2, TCF7L2, SORL1, HS6ST1, CYP2S1, PCK2, STAT5B, CACNA1D, TAT, P2RY1, DOCK10, CD68, CACNB3, SMAD4, MESP2, SOCS3, MPP7, CCL19, CNOT7, VPS25, SMARCD2, SLCO2A1, PRKACB, ATG9A, PAXIP1, SLC5A3, SLC26A6, SUMO1, DACT1, GAS2L2, ABAT, ARHGEF2, MNS1, AP4B1, XRCC4, NQO2, WNT9A, DEFB125, CACNG6, ZHX2, NRAS, SKIL, GUCY2F, HSD17B12, TAL1, UNC119, ACSL4, ILDR1, KPNA3, ATP2A2, SNRPD1, HBB, DNASE1L3, RPL18, ZFYVE27, SNRPF, EXOSC5, FEN1, GPR35, SNAP25, INPPL1, APC, PEX5, PCDH17, RNASEH2A, POLE2, KRTAP10-9, SRC, AHDC1, B3GALNT2, OR4D11, CREB3L1, TSPO, CANT1, GGT6, SLC17A7, XRCC3, TTC12, RNASE10, ERCC5, IL7R, ADRA1A, FHL1, CRY2, DNMT3B, CRH, SFRP2, NUBPL, TLE4, E2F6, BIRC5, IL17D, ADAMTS15, DNMT3A, HBEGF, NDUFS2, SNRPB, PARD6A, ZNF207, LEP, UBE2I, SCN1B, CKS1B, ADNP, HYLS1, EP300, FUNDC1, DYNC2H1, BRAF, POU5F1, ADIPOQ, PUS1, ITGB2, GNB3, TRPC4AP, LHX4, PTCH2, AFF2, F2RL1, IFT80, ACTN2, AMIGO3, UBQLN4, SEMA4A, PIP5K1C, CD99L2, DMBT1, PRNP, IFI6, EFHC2, POLR2L, AGL, CYP27B1, ALDOC, NAT8, CTNNBL1, FUCA1, TYW2, AMDHD2, RPL23, BAIAP3, CTPS2, BDKRB1, SMARCB1, CCL3, AP1B1, LYAR, TLR9, OR10S1, SYT5, CDY1B, SRCAP, BCL2, GPT2, TLR2, HMGA2, ALDOB, DDI2, PSMA2, HLA-F, DCC, HSPA5, NCSTN, SCN3A, FH, TAP1, SET, NUP133, CHGA, GSPT2, RAC2, COL4A3, FBXL7, HSPB1, ADAR, CDK5R2, DAPK3, MSX2, SERGEF, KCNQ2, MAP3K9, IBTK, BRIP1, MFAP5, DMGDH, CA4, TBXAS1, ACAT2, PHF6, IBSP, NLGN3, HLA-B, MRPS17, NR3C2, PIGA, NBN, PPT1, TUBGCP5, RAB11B, LARP6, ANAPC1, UBB, WDR4, PEX16, CENPM, BMP5, GDNF, PAF1, KRTAP12-4, ETFA, GABARAPL1, PRPH, HLA-DPB1, CAPN12, NGFR, CTDP1, FOXP1, ISG20L2, RAD54B, ATP6V0B, RPS27L, SKIC2, FBN2, OPA1, DEFB104A, JRK, CACNA1B, MMP14, CAPN2, POMT1, SLC15A2, TNFAIP3, HPGD, HTRA1, CDKL5, ASAH1, PRLR, SH3GL2, LGR5, HADHB, P4HB, DVL3, MBD1, CAPN1, TCF4, C12orf57, C9orf72, CEP55, COX4I1, GOLGA7, BCL11B, DYRK3, PRKDC, BANF1, RHOT2, COL7A1, PSMB9, MYOD1, TIAM1, LGALS9, CYP4F3, SMARCAL1, MAOB, FOS, EIF4EBP1, UFC1, EXOSC3, ELOVL5, TAF9, CHAT, SSH1, PIK3CG, PHF23, BIRC2, CALR, UBE2T, KCNIP3, EDN1, COPA, FCGR2B, ITPR3, SLC1A2, YRDC, NMI, NIPBL, PMS1, ARNT, RUSC2, CCNT2, CAT, BPY2B, FOLR1, GRIK5, HOXA7, MTM1, ACTR5, DYNC1H1, ANKRD27, BCOR, MEF2D, YWHAB, TSEN54, SH3BP5, ATP6V1B2, GK, B4GALT5, ASCC1, DDIT3, SLC38A4, ODC1, CYBB, MYH3, MAP2K2, PRKCG, WNK1, AP2B1, CHMP4B, TNIK, NPHP4, SERPINE1, POLR2F, ULBP3, PPOX, USP4, NTF3, PKN1, SMO, JPH4, MAP3K3, CDC26, UCN, TNNT3, WNT10A, TOMM22, CASP10, TJP2, CLEC7A, MRPS22, DYRK1A, ALG1, SULT1A2, IFT122, CLDN7, ST6GALNAC3, ARG1, WNT11, PYHIN1, CHEK2, SMAP1, INSIG1, ERCC4, KCNAB2, ATG3, UPB1, ADD2, POLR2B, MAGEL2, TBL2, MGAM, PHEX, PPP1CB, FBP1, FANCF, RSAD2, RTKN, SCN9A, KCNJ5, DNAI2, GRIN2B, TREM2, NUP62, HIP1R, PTGER2, PHKA2, OXTR, CFH, DHCR7, MYOG, PSMB3, PCDHB9, VPS18, TAB3, LIPC, LMTK2, NHERF4, CKAP5, COL1A2, GTSE1, AZU1, PRKAR1A, PINX1, OR6B3, SLC26A2, PRMT2, OR10J5, CD3E, RYR2, FOXH1, IL13RA1, STATH, ERCC3, AUTS2, CD79B, WDR19, DCP2, FOXJ1, WNT2B, GRIA3, RPS27, DYNC2LI1, KLK7, ABHD6, SPSB4, LRRC8E, LRRC32, COG4, PRDM14, SNX10, UQCRFS1, IGSF9B, TSPYL5, NF1, PIGV, LIG4, CALCA, CRADD, TRIP11, IGF1R, SLC35D1, CTRC, CD274, ABL1, VDAC1, EPS15, SACS, SDCCAG8, ARMC5, NEDD4, HLA-DRB1, DGKH, NFKBIL1, RANBP2, TRRAP, LAPTM4B, METTL5, DYSF, TPM1, IL1B, MYO9B, HLA-DQB2, ENO3, EGF, DVL1, BIN1, DLX4, CRK, ABCB4, GREM1, VAMP8, GRIK2, IMMP2L, B4GALT4, HCFC1, TNFRSF1B, TRAF6, HECTD1, SLC19A1, PSMD12, BMP3, MAP2K6, NFE2L2, ZDHHC12, PTPN14, TMCO1, CCDC91, SYCE1, SOSTDC1, ALB, NUP43, MECP2, SLC35A1, TRIM32, GPR137, RBM28, DDX11, SLC25A22, CD9, EVC, GSTM3, PCM1, GBA1, CAPN3, HMGB2, PALLD, CD300LF, CIZ1, SLC15A4, FER, COL2A1, PGM1, TERF1, PRKD2, ARL2BP, EPHA1, MKS1, POU3F2, NR1H4, NTRK2, RPS20, DUSP1, CTBP1, CSNK1A1, PYCR1, IL6, TNXB, GAA, NFIB, FOXK2, PSMD3, RBM23, AGRN, KCNJ14, CD22, KCNN4, MTA1, RPL27, NDE1, MAX, JAK3, VPS13A, PSMB1, BCL6, NEFL, PLEK, FCN2, SLC25A5, BSND, FLCN, TSLIG3A, MRPS12, DKKL1, SLC16A11, HESX1, IFT52, MRC2, FZR1, PAM, POLR2G, STX2, PRDM1, NPPA, FOXC2, LRFN4, ATP6V1H, TYROBP, IER5, PPIA, GJA5, NLGN4X, MAPK1, HMGCS1, IRF6, HK3, CA2, NGLY1
